Paper: PMC13661988
Source: Rummagene, which extracts columns of genes from supplementary tables. Genes are given as human symbols even where the study used another organism, and not in the table's order.

Column: DataSheet1.xlsx-Primer_list-Primer_Sequences_for_RT-qPCR_Amplification
Genes (8): MX1, GAPDH, CXCL10, MX2, CXCL8, OAS1, CXCL1, CXCL11

Column: DataSheet2.xlsx-Hemin_Up-VolcaNoseR_-_Exploring_volcano_plots; Table1.xlsx-Hemin_Up-VolcaNoseR_-_Exploring_volcano_plots
Genes (28): CXCL8, SMOX, TRIB3, EREG, SLC7A11, CHAC1, MAFF, CTH, VEGFA, HTRA3, HBEGF, DUSP6, ARK2C, PTGS2, HMOX1, AREG, PTX3, BIRC3, CCL20, FOSL1, STC2, GDF15, GCLM, ADM2, IL1A, F3, PHLDA1, MAP1B

Column: DataSheet2.xlsx-Hemin_Down-VolcaNoseR_-_Exploring_volcano_plots; Table1.xlsx-Hemin_Down-VolcaNoseR_-_Exploring_volcano_plots
Genes (16): HEY2, MX1, SOCS2, ID3, XAF1, GBP4, ID2, RASSF10, MTM1, CMPK2, IFI44L, TFRC, RHOV, TRIM52, SAMD9L, TNFSF10

Column: DataSheet2.xlsx-IL-1β_TNF-α_Up-VolcaNoseR_-_Exploring_volcano_plots; Table1.xlsx-IL-1β_TNF-α_Up-VolcaNoseR_-_Exploring_volcano_plots
Genes (215): IL23A, FDCSP, IL4I1, NFKBIA, PDGFB, IL1A, SLC7A2, BATF2, NAV3, MAFF, GJB2, SAA1, IL1RN, PLAUR, DTX2, CTSS, OLR1, IFIH1, EBI3, ACOD1, CD83, SPRR2D, IRAK2, GPRC5B, CXCL8, TRIM25, TNFAIP3, RND1, OAS2, ICAM1, NFE2L3, IFI35, SQOR, BIRC3, SP110, IL7R, PARP9, SLC2A6, TRANK1, RIMS2, MMP9, CCL20, CEACAM19, SHFL, XAF1, DUSP16, GBP2, PLAU, SLC8B1, FUT2, CCDC71L, NINJ1, PHF11, EHD1, C1R, RSAD2, CXCL11, DDX60L, OAS3, ANKRD33B, GFPT2, DAPP1, TNIP1, HELZ2, RELB, APOL3, SLC25A28, PTX3, TRIM21, DTX3L, ABTB2, MX1, WNT4, IRF7, LTB, CEBPB, KRT6B, TGFA, CLEC2D, HDAC9, TRIM22, TAP1, SP100, SOD2, ZBED2, PML, ITGA5, GBP5, TMEM171, BMP2, GPR37L1, FAM20C, IL19, TMEM158, ZC3H12A, LIF, SDC4, N4BP3, S100A8, F3, TMEM52B, HBEGF, FOXC2, ESM1, LCN2, ZC3H12C, ISG20, STAT1, RIGI, STAT5A, SDR16C5, IRAK3, HRH1, CSF3, SERPINB2, ASS1, WARS1, SLC9B2, PTGS2, USP18, KYNU, IDO1, MX2, TDRD7, NTN1, IKBKE, ZNFX1, STARD5, TNF, IL1B, IL36G, DUSP6, STRA6, IFIT5, ADGRE1, CCN1, CYP27B1, DNER, IFNL1, GBP3, ETS1, IL32, IL1R2, SERTAD1, GBP1, PSMB9, SERPINE2, PRDM1, AKR1C2, ERN1, IFIT1, TNFSF13B, HCAR3, OAS1, MSC, GCH1, ADAM8, NEURL3, MAP2K3, GSAP, TNFAIP2, NFKBIZ, SLC22A1, APOL6, PAPPA, BCL3, CXCL1, ISG15, CSF1, CXCL2, JUNB, IFIT3, USP43, IRF1, CCL5, C3AR1, KLHDC7B, TRIB1, BIRC2, INHBA, DRAM1, PARP12, FOSL1, LRG1, TNIP3, UBE2L6, DHX58, EXOC3L4, GBP4, IFI44L, MMD, SERPINB8, SLC28A3, NFKB2, AIM2, MMP13, SPRR2E, PARP14, CMPK2, TNFRSF9, PDGFRL, EPSTI1, CXCL3, PI3, SLC15A3, ZSWIM4, TCIM, SAA2, CXCL10, LAMP3, APOBEC3G, KMO, IGFL1, SAMD9L, HAS3

Column: DataSheet2.xlsx-IL-1β_TNF-α_Down-VolcaNoseR_-_Exploring_volcano_plots; Table1.xlsx-IL-1β_TNF-α_Down-VolcaNoseR_-_Exploring_volcano_plots
Genes (32): RDH12, EN1, CYP1A1, INHBB, SLC4A11, PYGO1, TMT1A, GRTP1, CA2, SBK1, ZNF608, THBD, TP73, DIXDC1, CYB5R5, HPGD, SESN3, DBP, PDE5A, ACKR3, PIK3C2G, TLR5, CAPNS2, RAB7B, SOST, PPFIBP2, FOXQ1, KRT15, SYDE2, ANKRD44, DIO2, PELI2

Column: DataSheet2.xlsx-IL-1β_TNF-α_hemin_Up-VolcaNoseR_-_Exploring_volcano_plots; Table1.xlsx-IL-1β_TNF-α_hemin_Up-VolcaNoseR_-_Exploring_volcano_plots
Genes (181): ASS1, IRAK3, HMOX1, OLR1, DUSP5, TRIB3, PTPRE, JUN, TNFRSF9, LCN2, IGFL1, MMP3, GBP2, PTGS2, CCL5, IL4I1, ABTB2, NFKBIZ, RND1, DNER, IER3, ADAM8, GCH1, HAS3, PHLDA1, HDAC9, HKDC1, CD83, TMEM158, AKR1C2, SPRY4, ZBED2, DUSP16, CXCL3, DTX2, N4BP3, SLC7A11, EPHA2, VEGFA, ETS1, PTX3, MICAL2, SDCBP2, IL36G, SOD2, TNIP3, LYN, SAA2, ERN1, CSF3, FOSL1, KRT6B, EHD1, SPRR2E, SLC7A2, MMD, GBP1, PPP1R15A, PDGFB, NFKBIA, ADM2, TNFAIP2, ZSWIM4, IRAK2, HEPHL1, SDR16C5, FST, IL1R2, IL1RN, LIF, TGFA, SQOR, PIK3CD, TRIB1, CCL20, HERPUD1, SMOX, GSAP, MMP9, TNIP1, NAMPT, SAA1, CCDC71L, CXCL2, BCL3, CXCL1, ANKRD33B, GPRC5B, PRDM1, FAM107B, KMO, AKR1C3, AMPD3, EXOC3L4, CHAC1, F3, NAV3, MSC, STARD5, DAPP1, FOSB, CYP27B1, IL1B, AKR1C1, SPRR2D, TMEM171, MAP1B, IL32, INHBA, FOXC2, CXCL11, HCAR3, GPR37L1, GCLM, GBP3, AREG, CEBPB, IL7R, TMEM52B, IL20, SOCS1, TNF, HBEGF, STC2, NFKB2, PLAUR, FDCSP, KIF21B, S100A8, INAVA, DUSP6, LTB, PLK3, IL19, SLC28A3, GFPT2, TCIM, BIRC3, HMGA2, CLEC2D, NCF2, PGLYRP2, IL1A, PI3, MAFF, KYNU, KLF4, SLC2A6, SLC22A1, DNAJB9, ZC3H12C, CTH, RELB, NEDD4L, TNFAIP3, ESM1, CXCL10, SOCS3, PDGFRL, SERPINE2, ZC3H12A, MFSD2A, ICAM1, LRG1, PLAU, SEL1L3, SLC8B1, CXCL8, IKBKE, SDC4, EREG, SERPINB2, ACOD1, IL23A, SLC5A5, TXNRD1, GJB2, EBI3, KDM7A, GDF15, MMP13

Column: DataSheet2.xlsx-IL-1β_TNF-α_hemin_Down-VolcaNoseR_-_Exploring_volcano_plots; Table1.xlsx-IL-1β_TNF-α_hemin_Down-VolcaNoseR_-_Exploring_volcano_plots
Genes (74): LY6D, PADI1, PPFIBP2, SOX2, CAMKK1, LRATD1, TMT1A, ID2, NOTCH1, TNFSF10, ACKR3, VSNL1, CROCC, PBX1, S1PR5, VAV3, IQCC, HEY2, HEY1, KLHL4, PROC, ANK1, KRT15, TP73, RAPGEFL1, SYTL2, GATA3, SLITRK6, ID3, TLL1, CRYBG2, EPHA4, HOXA13, HOXD8, SESN3, ZFHX4, FOXQ1, KRT1, EEPD1, ANKRD65, NR2F1, FAT2, INHBB, JAG2, VTCN1, HOXD13, CYP1A1, ENPP5, BCOR, NECTIN4, BCL11A, KRT13, ZNF608, TMEM37, RHOBTB3, MAP2K6, CA2, PPP1R1C, ADAMTS5, DLK2, RAB7B, CDCA7, LYPD1, BCL11B, HR, MYLK, DBP, TFRC, SSBP2, ZNF488, E2F2, PIK3C2B, CROT, MN1

Column: DataSheet3.xlsx-Decrease-IL-1β_TNF-α_hemin_VS_IL-1β_TNF-α_VolcaNoseR_-_Exploring_volcano_plots; Table2.xlsx-Decrease-IL-1β_TNF-α_Hemin_VS_IL-1β_TNF-α_VolcaNoseR_-_Exploring_volcano_plots
Genes (74): HELZ2, IFIT5, TRIM22, LAMP3, IFIT1, SERTAD4, IFI44L, OASL, TAGLN3, EPSTI1, IFI35, TNFSF13B, RIMS2, SP110, GBP4, TNFSF10, STAT1, HERC6, VAV3, DLX2, MAFB, CXCL11, IFIH1, ADAMTS15, ID2, SMAD6, MX2, HOXA13, IFI44, LRATD1, HOXA4, SLC15A3, IFIT3, XAF1, MX1, ID1, STRA6, TAP1, ZNF488, SHFL, RSAD2, OAS1, SAMHD1, CLEC7A, BST2, PLSCR1, ISG20, DDX60L, IDO1, SAMD9L, RNF152, SOCS2, UBE2L6, PARP14, TRIM14, IRF7, ISG15, LGALS9, TENT5A, USP18, AIM2, CXCL10, ID3, DLX1, PML, OAS2, E2F2, BATF2, TLR3, PARP9, CMPK2, DTX3L, OAS3, PSMB9

Column: DataSheet3.xlsx-Increase-IL-1β_TNF-α_hemin_VS_IL-1β_TNF-α_VolcaNoseR_-_Exploring_volcano_plots; Table2.xlsx-Increase-IL-1β_TNF-α_Hemin_VS_IL-1β_TNF-α_VolcaNoseR_-_Exploring_volcano_plots
Genes (17): AREG, FGF19, HMOX1, HBEGF, CTH, SPRY4, PTGS2, EREG, GCLM, SEL1L3, TRIB3, CLCF1, STC2, FOSB, SERPINB2, SLC7A11, GCLC
